Paper: PMC11420775
Gene lists read by software from the paper's tables and supplementary files (Rummagene). Names were converted to human gene symbols, whatever the organism studied; row order is not kept.

Column: jiae066.nxml-Table_1-Unnamed_0
Genes (39): MYC, CD40LG, IFNL1, FOXO1, PRDM1, PRL, NFKBIA, YAP1, IRF7, IFNA2, IL4, ZBTB10, ETV3, IL1B, ETV6, TP53, IFNB1, CEBPB, IL6, TNF, CTNNB1, STAT3, IL33, SPI1, TP63, CSF1, IL2, SMARCA4, IFNG, STAT1, IL27, NFKB1, IL13, CXCL12, IRF1, IL15, KLF6, TNFSF13B, CSF2
